Paper: PMC12110379
Gene lists read by software from the paper's tables and supplementary files (Rummagene). Names were converted to human gene symbols, whatever the organism studied; row order is not kept.

Column: v1.xml-Table_1-Gene
Genes (13): VPS13C, VPS35, SYNJ1, GBA1, POLG, FBXO7, SNCA, PINK1, ATP13A2, LRRK2, PARK7, PRKN, DNAJC6
